Paper: PMC12041266 (part 1 of 14)
Source: Rummagene, which extracts columns of genes from supplementary tables. Genes are given as human symbols even where the study used another organism, and not in the table's order.

Column: 41467_2025_59427_MOESM1_ESM.pdf-5-Unnamed_0
Genes (6): TET1, DNMT1, DNMT3A, GAPDH, TDG, TET3

Column: 41467_2025_59427_MOESM1_ESM.pdf-7-Unnamed_4
Genes (11): CHKA, PLA2G15, LPIN3, CDS2, GNPAT, PNPLA6, LPCAT3, PLPP1, PLAAT3, GPD2, PGS1

Column: 41467_2025_59427_MOESM4_ESM.xlsx-GOBP_KOvWT-Unnamed_8
Genes (386): ERCC3, PRPS1, DAB2IP, GHR, WNT7B, USP36, GPBP1, TBCEL, FBN2, DMTN, FASTKD1, TRRAP, SRP19, WAS, MGRN1, TPH1, MAML1, CEBPB, HMGB2, NLGN2, DDR1, PRNP, KIF18A, GPSM1, SRPK2, RACGAP1, AKNA, BLOC1S4, ZCCHC8, NME2, FIS1, ATP8A2, VPS33B, CCNT2, UTP6, AKAP8L, PRDM8, PFKL, UNC13B, SLC8A3, TGFB1, LGALS3, TRIM71, RBM27, WDR1, AKT2, ISCA1, BRSK1, GRN, PLXND1, RIPOR2, TIAM1, MECP2, SLC24A2, GRAMD1B, GLUD1, TIAL1, BMP2, PARP3, PNP, CUL7, GRIPAP1, SEMA6B, AP2A1, MACF1, MRPS17, BCAR3, NTNG2, GOLGA2, NR4A3, ROCK1, OPHN1, MAD2L2, SEMA6A, GARS1, DAXX, EPHB6, PHLPP1, DDX39B, RBM47, APP, DLX2, COQ3, SYT3, HDAC2, CENPE, ACTR3, IPPK, MYO10, RTN2, CDT1, YWHAE, PPP1R15A, DERL3, ARNT2, EEF1A1, PPP1R16B, BECN1, CCT2, EIF2S3B, HCN4, INO80C, GPHRA, WIPF1, DCTN1, C2CD3, NELL1, CASZ1, SFRP1, DCLRE1C, MAPKBP1, GMPPB, MN1, SCAF8, SYNJ1, ZFAND2A, NDUFA9, IER3IP1, ROBO2, DYRK4, DTNBP1, HEXIM1, TBK1, ACER2, HPS1, UTP15, MDC1, AP4M1, ZDHHC20, SLC1A2, FBXW4, PSMD10, CENPW, UNC45A, NDRG4, PTPRS, CNTNAP2, PTCH1, TOP2B, HMGB1, SETD4, RPL5, DLGAP1, ODAD3, CTDNEP1, FHOD3, PRPS2, AP3M1, NCOA1, OLAH, FLT1, WHRN, NCKAP1L, DCTN6, IRS1, GPM6A, ALDH4A1, RIPOR1, PARP10, HEYL, ETAA1, AKR1B1, INTS13, NCOA2, RNF10, GALNT11, SEMA5B, ATIC, CDC42, STK33, DYNC1H1, RBM14, LRSAM1, RYR1, GMEB2, SMURF1, DDX18, ATP5PF, RAB1A, GJA5, VMP1, PIF1, GCLC, POP5, MAP2K3, GTF3C1, KANK2, MED1, IFI16, DOCK4, GSN, CNTF, RNF20, ARRDC4, POLB, AMER1, FOXO6, CRB2, ARL6IP1, SF3B2, PSENEN, CENPF, SRGAP2C, ITGB1, RPTOR, CHRNB2, LRP1, MSH6, ABCD4, GIT2, PORCN, RBM8A, RABGAP1, SNX10, BABAM1, NR1H3, ACADVL, BTG4, SF3B5, PRMT5, MAP1S, MGME1, NR1H2, TBC1D9B, TENM1, RAB3A, KCNH2, WFS1, KDM2B, RETREG3, EPHA5, UPF1, SP100, DDX5, PLEKHG2, OTUB2, PANK4, FAM89B, SREBF1, ARHGAP11B, POLA1, OTUD5, ANAPC13, RB1, MESP1, ARHGEF10, SMAD2, NDUFA13, EIF5A, RAB3B, ASAH1, MTPN, PTPRU, UBE3D, HSPA9, UBE2W, LYN, SLBP, TRAF3IP2, RHBDF1, ABCB4, ATP5F1A, MTCH2, ERN1, CYFIP2, NOTCH2, POGLUT1, FZD1, LETM1, RTN3, SNX3, USP7, NUMA1, CNTNAP1, ISY1, PIWIL2, RXRB, CDKN1A, MKKS, HEBP2, PNPT1, GSK3B, PCGF6, PCSK2, ACHE, CAMSAP3, UBE2D4, FKBP1A, HDAC4, ADCY10, DPYSL4, MLXIPL, SLC35B3, WDR48, PTPRN2, SLC44A5, BEX4, TBX1, CERS4, RUBCN, H6PD, MCTS1, HIP1, CTDP1, INTS11, RPH3AL, SLC4A7, IMMP1L, FSCN1, H2BC9, KCMF1, PRKDC, MME, BMPR2, DIAPH1, CREBBP, VBP1, SPARC, PRMT6, RYR2, VLDLR, PRKAG2, RECQL4, RARG, CETN2, SMARCC1, HDAC5, PRELID1, SALL1, KANK1, BRSK2, BCCIP, RAB10, VPS29, RAP1A, DHFR2, NDUFB9, POLD3, CRTC2, NECAB2, PHLDB1, CARMIL1, CARD10, WRAP73, VAMP8, MEF2A, DYNC2I1, GUK1, SLX4, BCAS3, CDC20B, SLC25A42, EHD3, HELZ2, PEX5, CWC25, MYRF, MAPK7, DYNC2I2, SMG1, VKORC1L1, SET, TSG101, USP14, CYFIP1, NOTCH1, CTC1, HSPA8, PLK3, CCBE1, FURIN, HSBP1, KHDRBS1, LTV1, WWOX, SH3BP1, CNTFR, EPS8, SHH, NUP205, NCKAP5L, ABCA2, TUBGCP2, PPP2CA, MCM7, SPRED2

Column: 41467_2025_59427_MOESM4_ESM.xlsx-GOBP_KOvWT-Unnamed_9
Genes (475): XPNPEP1, PRUNE1, BMP2, MCM10, PLXNA2, ZNF331, CRTC2, ELL, KATNB1, RBM39, IRS1, GRN, LYN, HJURP, SPAG16, BCL3, KCNH2, POM121, AP1B1, BRSK2, PRNP, BCAS3, BAG2, SHMT2, ABCB1, TES, SEMA4A, TGFB1, SPTBN4, MACF1, CAVIN1, CDCA8, TOP2B, SETD3, CALCOCO1, MTCH2, CNTNAP2, CDA, SEMA4C, NEMF, LRP1, DYNC2I1, SCAF8, MAP4, MAP1S, SEMA6A, STXBP3, DTNA, SSB, ZFYVE9, WDR48, ELK1, ENY2, PABIR1, SFRP1, SETD4, KARS1, CACNB3, ATP5PD, COQ3, DNAJC19, TUBGCP2, DVL1, TSEN34, ADCY9, NOTCH1, PRAG1, DESI1, MCUR1, INTS13, GOLGA2, SEMA4D, NDUFA13, DOP1B, BAIAP2L1, AP4M1, RYR2, USP36, IGF2, F12, INCENP, CDKN1A, SELENON, PSMD14, PARK7, FHIT, RPL30, NR1H3, ITGB5, USH1C, PEX2, EPAS1, NGFR, HTRA2, CISD2, EPHA5, THOC1, SLC4A2, RORA, NDUFB9, FBH1, PPP1R15A, LIG4, YWHAE, HELLS, NLRC5, HPS1, GFM2, RNF31, MID1IP1, RAB3B, ODAD3, USP16, SLC4A7, MGME1, OCRL, RTN3, SCN5A, BTG4, KNDC1, STARD3, VPS33B, CNTF, SUN2, SMARCA5, TRMT10C, LGALS1, DDX5, KLHL25, AK4, TUBA1C, PWWP2B, PURA, SMARCD3, CDK18, HCN4, GFI1, EHD3, NR4A3, NR1H2, ATP2A1, PLK3, SARS2, RACGAP1, SLC8A3, ROCK1, UBE3D, LRSAM1, SPIRE2, NXN, FH, MYO6, HSPB1, ABCA3, DRAXIN, RPL5, TUBD1, COBL, WASL, HEXIM1, FKBP1A, CREBBP, PTPRS, RNF10, UNC119B, OSBPL5, CARMIL2, DDX47, NPTX1, BECN1, SMAD2, LDB1, MFHAS1, TENM1, SELENOS, ASS1, KDM2B, PNP, RETREG3, UBE2H, DIRAS3, NELL1, DMTN, WASHC2C, MMD2, BCCIP, HCN3, CPNE7, GSN, UTP4, PLAA, CEBPB, SF3A1, NEU3, MYH9, MEIS1, SYAP1, KIF18B, PRPS1, SRXN1, HGS, BMPR2, FABP3, USP8, MAZ, ERCC2, CELF2, CERS5, HSPA8, TMEM161A, PXN, CASC3, KCNQ1, SYT3, USP14, POLD3, RBM25, FOXK2, ALOX5, PLOD3, USP6, PRKDC, HDAC5, BTG2, RIPOR2, HSPB8, STK17A, PARP10, ITSN1, SF3B3, UTP15, DCUN1D3, CDKL5, FOXM1, MCTS1, PHLDB1, EPHB6, MAP4K2, NSA2, CENPF, SLFN13, TNIP1, RAB3A, GMEB2, FASTKD1, TNKS, ASAH1, RB1, CHRM3, SLC24A2, CITED1, PANK1, LRP5, STMN3, SRP54, SPARC, HUS1B, ACOT7, TRAM1, DENND1A, GALNT6, PTN, APP, SLC1A3, MAP3K3, GTF2A2, CMPK1, TIPIN, EOLA1, DCTN2, AKT1, GDI1, NDE1, PYCR1, MBNL1, TRIM71, FLT1, MKKS, HDAC2, MAST4, RAB1A, FST, EIF2AK3, RABGAP1, UBE2D2, PPWD1, DTX3L, ALAS1, OTUD5, KCNJ11, PAK1, UPF1, MIS18A, RIPOR1, PPP1R16B, UGDH, POLG2, MCM7, MAP1LC3B, TENM4, CDKN1B, ZDHHC6, FAAH, PDCD5, GALNT11, USP37, CCP110, KHDRBS1, H6PD, AKT2, NCOA2, THRA, RTN2, GUK1, MDK, GFPT2, FASTKD3, PIWIL2, GPM6A, BACE1, KCNJ5, MED1, CAV1, NEFL, CCNT2, PRR5L, LTN1, SVIL, SF3B5, GRB7, AP3M1, PPP1R3F, ACADVL, POLA1, FARP1, NUP107, PSEN1, GALNT14, ATG3, HIF1A, BRSK1, ELOVL5, FBXW11, ZDHHC24, CRIPT, SLC24A1, NDRG4, ZC3H12A, RSF1, CYFIP1, DNAJC2, EIF5AL1, SLC66A2, MRPS15, DPYSL5, FOXO6, SMURF1, PAK1IP1, GMDS, PRICKLE2, SPHK1, CREBL2, MYT1L, UBE2D4, MGRN1, PCSK6, KANK1, LMNB2, LIMK2, GPAA1, ITGB1, VPS51, ROBO2, ZDHHC20, WDR1, SLC25A23, RASD2, PPP1R11, SPAG5, GSK3B, PRR7, PCLO, SPCS3, MUC1, SF3B2, RPS27L, AXL, FLT4, SMG1, TRRAP, SEMA6B, CACNA2D1, WIPF1, GLRX3, WRAP73, NCAPG2, TRMT112, TMEM167B, FRMD6, DCTN1, NEK8, MESP1, CHD7, ARHGEF26, SZT2, TBX1, COX7B, ORC1, OSR2, RAD50, IQCE, SIN3A, SHH, SMAD4, PARG, PEX6, HDAC9, ANKRD17, INTS11, LARP1, DOCK6, FDXR, MGST2, PFDN1, MSH3, PTCH1, VBP1, PIF1, TRAF3IP2, OS9, ZFYVE27, ZNF609, PLXND1, RPS6KA4, MAP2K1, ME1, CSNK1A1, HIP1, CARMIL1, ANAPC13, SEMA3A, SH3GL3, GLUD2, TRIO, SEL1L, ABCA5, KIF5C, EPB41L3, OLFM1, MAPKBP1, MBOAT7, SLC25A17, DAXX, AMPD2, VPS29, MOCS2, ARL6IP1, CHM, SMO, CSF1, RECQL5, PSMD10, CASP8, PTPRN2, CUL7, NLGN2, GGA2, MAGED1, COQ2, CPM, RARG, EDA, DEPDC1B, SEMA5B, TSR3

Column: 41467_2025_59427_MOESM4_ESM.xlsx-GOBP_KOvWT-Unnamed_10
Genes (540): GALNT13, UBE2D4, ABRAXAS2, GRN, FDXR, SSB, RTCB, MCUB, PSEN1, POP4, IRS2, POT1, RANBP9, ZXDA, MED1, LAMA5, VPS13C, DCUN1D3, BMPR2, GSK3B, GABPB1, SLC2A1, PWWP2B, MYT1L, RAB3A, NOTCH3, SLC24A1, SMAD4, NCOA2, LRP5, KDM5A, PITPNA, SETD6, LDB1, MAGEF1, RAP1GAP2, GFI1, SPARC, CCDC125, OSR2, BCCIP, CTTN, HPF1, GGA2, ABHD2, SPTY2D1, PFDN2, CLU, GBF1, HMGB2, RTKN2, PLAAT3, JAGN1, CPLX2, CUL3, TULP3, ROBO2, FAM13B, DENR, TENM1, PPARG, TSLP, KMT2D, M6PR, RPL30, NOL7, NUMA1, ATP2A2, SEMA4D, AK5, CELF2, RPS8, CITED1, TMEM167A, MTERF3, UBE2L6, COQ8B, DVL2, GFM2, CNTF, INPPL1, HGS, RIPOR2, RPL3, PLXNA2, GDI2, PIK3C3, POLR2A, BRSK1, CDKN1B, FLT4, ANGPT1, ALDH1A3, RTN3, CACNA1C, KCNC1, SPRED2, LIPG, DYNLT1, ALKBH7, RPS27L, DYNC2I1, TWIST1, EFEMP1, GPC1, PHLDB1, HJURP, STX1B, CDKL5, E2F2, PINK1, SPIRE2, LRSAM1, ADCY1, SF3B3, TNFAIP3, GRAMD1A, AP2A1, RAB27B, CCT2, CFL2, SEMA5B, XRN2, HDAC5, NOTCH1, KCNB1, CREBBP, CSE1L, RAD51, ARHGAP8, LYN, SLC25A4, AK4, SFRP1, ROCK1, DLG4, RFC3, TUBA1B, GBA2, MTCL1, ZDHHC6, DGKD, POLD1, SETBP1, ACAA2, DENND1A, PLXND1, FBXW11, PXN, PLXNB2, NLGN2, SPTBN4, CRTC2, PRDM8, TFR2, MYO6, NEK6, LRWD1, TGFB1I1, PKD2, CHEK2, SUPT16H, PMM1, SMPD1, RIPOR1, RHBDD1, NASP, ACTR2, PTPA, MCUR1, DMTN, EIF2B3, CDKN1A, WNT11, KANK1, GALNT11, IFI16, MAPRE3, ITGB1, GSN, LRRC7, SYT11, MKKS, HCN3, TIA1, AHR, TUBGCP2, GDPD5, LIMK2, TSEN34, MID1IP1, AP1B1, NAB2, TBC1D9B, ELL, PRKDC, CSF1, LRP8, FZR1, CNTNAP1, UNC13A, ALAS1, FOXO1, NEDD9, PIAS3, SLC39A9, SYNE1, APP, IGF2, PTN, GLS2, MTRR, CITED2, NPM1, TFEB, THOC3, TAF9, DERL2, SGPL1, VPS4B, STK17B, SRXN1, UBE3D, RAD50, DHX8, COBL, DUSP19, SORBS1, PLK1, UGDH, SPAG5, DAB2, SHMT2, PRUNE1, MTCL2, HIF1A, SLC1A4, WIPF1, SCIN, WFS1, RNF213, P3H4, CARMIL1, GGT7, XYLT1, SIRT2, ROGDI, MCTP1, PRPS1, VBP1, OR51E2, DCTN1, SLBP, PREX1, TMEM108, CTSH, EHD3, DDX11, MAML1, DYNC1H1, MINK1, DLGAP3, SSBP1, TSG101, USH1C, CLEC16A, FLII, DTNBP1, ZFYVE9, ANXA1, ACHE, CEBPA, NBAS, FIS1, STXBP2, ARAF, BCAS3, IFIT5, NKAP, PKP2, SEMA4A, FMN2, SYAP1, IMPDH1, DERL3, RAB3D, RIC1, CBY1, RXRA, CASC3, ITGB5, MCM8, MEAF6, SYTL4, CHD8, ZBTB7B, TRMT10C, CARMIL2, KANK2, DRAXIN, PSMD6, HSPA4, STXBP4, NXN, ARL6IP1, KHDRBS1, PNP, ADPGK, CPNE7, FAM110A, FLT1, ATP8A2, SIX2, CROCC, TGFB1, NOD1, ROBO3, PTPRN2, YWHAE, GMNN, LOXL3, DGKQ, KIF2A, XPC, NDUFA13, GGA1, ABCA5, CENPW, RYR2, GNB3, EEF1A2, RARG, SMARCD3, SEMA3C, GET1, ITGA3, NIFK, KCNJ8, TMEM41B, ME1, PTPRS, KDM6B, MESP1, DIS3L, GATA6, SEMA4C, CWC27, MKI67, SNX33, GFPT1, ECSIT, INCENP, SRC, ASAH1, CUL7, CNTN1, HIPK1, IDH1, WNT8A, SMAD2, PARK7, SLC66A2, BLOC1S5, HIP1R, TRRAP, CRCP, POLDIP3, CAMK1D, SLC44A2, SMG1, NDRG4, GATA2, STUB1, HDAC11, ZCCHC7, SF3B2, H4C9, DEGS1, CYFIP1, PLXNB3, PLEKHB2, SCN3B, SEMA3A, SSR2, RHOC, DPYSL2, HDAC2, WWP2, FGF9, KREMEN1, CHD7, DPYSL3, NDUFB8, PHLPP1, HDAC6, IGSF1, GPSM1, DDX5, DOCK8, EPB41, PEX16, KCNH2, TNFSF15, KIF16B, LRP1, SP100, SEMA6A, AMPD3, USP8, PNPT1, SPHK1, NUMBL, USP37, RNF26, ADCY3, VPS26C, KIF5A, DTX3L, DTNB, WNT7B, NDUFA8, SLC4A11, DDX47, PIF1, KLF11, RAB43, KLHL25, TWF1, CAV1, ABCC6, NME2, IMMP2L, TARS2, ARID4B, BDNF, PRIMPOL, PEX5, RABGAP1, MAPT, USP34, TNC, NDRG1, MTPN, LPAR1, HTR2B, SZT2, DTX1, GARS1, BRCA1, RETREG3, GJA5, MTMR9, SMARCC2, JPH3, NUP107, MOV10, FAM89B, KCNIP1, MPG, DCTN2, PYCR2, KLF2, OARD1, MTCH2, GRB7, FASTKD1, ABCB4, TAOK2, KIF4B, UBE2D2, SYT2, TRMT112, STMN3, CELSR1, PARP14, DDIT4, LRP4, CYP26B1, IRS1, UBXN1, GTF2A2, FADD, PTPRM, TBCE, NIP7, FBH1, RNASEH2B, PPIA, BECN1, IFI27L2, NPRL3, PJVK, UBR5, RALB, PAK1IP1, BAG3, FOXK1, ENY2, EIF2AK3, CNTNAP2, ATP23, POGLUT2, SULF1, LPCAT3, LTN1, CRTC1, SEPTIN9, CUX2, TOP3A, MAP1S, ISCA1, PLK3, CHAC2, NR4A3, DAPK1, SAPCD2, DIMT1, DAXX, BAG2, NDE1, MAST3, PPP1R12A, NPR2, ACE, PELI3, TNKS2, NR1H3, PRICKLE2, UBE2Z, PSMD14, CDCA8, ENO1, FOXF2, HIP1, CWC25, LIG1, RBM8A, BBX, WAS, FLNA

Column: 41467_2025_59427_MOESM4_ESM.xlsx-GOBP_KOvWT-Unnamed_11
Genes (558): PIBF1, ZNHIT3, ADCY7, AKR1B1, PRMT5, EIF2AK2, CDKL5, CPAP, MR1, ELK1, HSPB1, RDX, BMI1, VAMP2, PARL, CITED1, SPRING1, RETREG3, UTP3, UNC13A, NDUFB7, TAF13, TYSND1, BAIAP2, USH2A, MACROH2A1, ASCC1, BCAS3, THOC2, CARMIL1, MED16, WAS, SET, AURKC, SLC25A25, PIF1, SEMA3A, STMN3, TCF25, ADSL, CREBL2, DAB2IP, TES, RTKN2, TMEM41B, MTPN, RUNX3, TIMELESS, ATP2A2, HUS1B, TUBGCP2, LRBA, SMDT1, RORA, NEK6, S100A10, JRK, PRAG1, MAPT, TNKS, FURIN, TBCD, DSG2, PLXND1, TRIO, RELN, VIPAS39, GMNN, RRP8, CCDC14, TANC2, PCSK5, NLGN2, APOD, SEPTIN7, SULF2, INPP5K, SH3GL3, ANAPC16, STX19, PTPRU, PTPRF, NOTCH1, NOC3L, MIS18A, LRP5, RPL5, RNF8, HIP1, WDR75, TGFA, MAST2, USP37, TNFRSF10B, SORL1, EIF2AK3, CENPI, SSU72, KIF3A, TENT4A, AKT2, SMARCD3, RTN1, SH2D3A, SLC16A2, MYCBP2, FGF5, HTRA2, PRKAG2, POGLUT1, NCKAP5L, NAB2, AXIN1, SLC44A2, TBX20, PKD1, CCP110, GALNT11, CCNT2, ANAPC7, ELOVL5, ZFP36L2, ATG14, RYR2, STX5, RFC3, GABARAPL2, PPARG, RTN3, RAG1, BCL3, PARK7, EDEM1, SF3B3, SPCS2, EPHA10, GFAP, DTNBP1, ZFP64, NPTX2, GALNT16, ARHGAP11B, ARHGDIG, FZD9, BMPR2, RHBDD1, IFIT5, CELSR1, CDKN1B, HMGB1, APIP, PFKM, UBE3D, IFT122, MTIF2, MINK1, GDI1, LMTK2, RPS6KA4, TBC1D9B, MRPS15, MFHAS1, CDC123, HMGB2, ASAH2, APP, MLST8, SNX33, FBXW11, RPS27L, SHQ1, RBM47, F12, MCUB, HIKESHI, MAP1B, AMIGO1, LIMK2, DTX3L, COQ8B, MPG, TOX, FLT1, INAVA, PARP14, HAGH, CACNA2D1, MPI, FASTKD3, CCNC, OCRL, BLOC1S1, PNN, MAST4, AKT3, LDB1, MRPL18, ASCC3, RALB, CHM, MRTFB, TGFB1I1, BCCIP, PERP, SETD7, CCNJ, GFM2, BAZ2A, FLOT2, TENM1, ERBIN, HELZ, BMP2, MCM7, VLDLR, CDK6, NEK2, OSBPL5, ZNRF3, NEDD9, ARAF, DPYSL3, DYRK1A, GDPD5, AK7, FITM2, CRACD, SPTBN4, SCIN, CDKN1A, SEMA4A, AMBRA1, SMAD4, CELSR2, ITGB1, ATP5PB, TMEM167A, RING1, CUL3, FOXO3, OSR2, KDM2B, SEMA3C, CASC3, RAB1B, MDK, TWF1, NR1H2, ZDHHC20, IRS1, SCN5A, SLC9A1, PJVK, ADAM17, CSF1, SAR1B, GGA1, CERS6, FGD1, DCUN1D3, RPL3, IQGAP1, CCAR1, CERK, PLK1, FAM89B, RNF5, GGA3, GAPVD1, CSKMT, WNT7B, IDH2, COBL, RXRA, RPTOR, SCOC, SLAIN2, ROGDI, SLC1A6, SIRT2, DPYSL2, KARS1, USP7, OSBPL2, NDUFA13, SHANK3, ECE1, PLAA, DOT1L, LRRC7, SCHIP1, SRC, PTPN23, PAX2, PHACTR1, TWIST1, CUX2, FOXO3B, APH1B, ABCB4, DIMT1, DNAJB6, MKKS, HSPB8, CHRNA4, RAB3A, JADE3, CUX1, DGKD, CPLX1, SIN3A, RPL34, MX1, PWWP2B, EML1, POLB, PLK3, DOCK7, HDAC2, USP30, GALNT13, FHIT, LTO1, ABCA3, TSC2, KPNA6, ITSN1, FUZ, SRP54, WNT3A, RPLP0, NFIB, HEYL, ADPGK, SHH, ZDHHC24, FLT4, THRA, MTERF2, NDUFB8, NUMA1, RIC1, PRODH, CAMK1D, CHD7, USH1C, PDZD7, SMAD7, FKBP1A, INTS3, TSLIG1, EPS8, LIMK1, CLU, TRIM52, PTPRS, ZDHHC6, SLC24A1, CNTNAP2, SMO, KCNQ1, DMTN, CITED2, GNPDA2, GTF2H2, PTPRK, GINS3, DUSP19, BRCA1, EIF2B3, FBXO28, NCBP2, OXSM, NEDD4L, BRSK2, DVL3, BTG2, NR1H3, GSK3B, NDE1, TRIM6, BCL7A, SLC4A2, PHB2, IRS4, FASTK, ARL1, PPP1R11, CSNK2B, LONP1, RSF1, PPP2R2A, TCF7, SYDE1, MAGEF1, CTBP1, MAPK1, MARS1, GDI2, HEATR3, RWDD3, PDCD5, STX18, UBE2D2, SYAP1, HCN3, PFDN1, KAT5, HTR2B, ANK2, GIT1, TLR6, SETMAR, ZRANB1, UPF1, PNPT1, NMNAT3, NPM1, PTCH1, SMAD2, TMEM108, VPS13C, PDSS1, CELF2, TMTC3, SACK1D, NCKAP1L, MICAL3, POLD1, TGFB1, ROCK1, CARMIL2, KLHL25, FBH1, STMN4, RPP30, VPS13D, POLG, PRR5L, PDXP, GAS6, INCENP, TRIM44, MIS12, FOXK1, HDAC5, ZDHHC7, YARS2, PINK1, PLXNB3, DLG5, UBXN1, STXBP3, USP36, LRP4, EPHB1, RPS7, AHNAK, SEMA3D, IER3IP1, DAAM2, CCDC125, CAMSAP1, TNFAIP3, TRAK1, KDM5B, SPIRE1, MAP2K5, ATN1, GLRX, AK4, AP4M1, ECHS1, VPS35, WASL, DYNLT1, TENM3, AKIRIN1, HDAC11, CASP3, EPB41L3, CHD6, PHF14, CAV1, WNT11, DDX5, FOXK2, NUDT5, HPRT1, RAB43, TUBA1A, LRP1, SYT2, SYT11, MCM8, BACH1, ZFYVE1, CHCHD4, GLMP, NLRC4, PDK3, CYFIP1, SMURF1, WDR1, RARG, THBS1, TSG101, RBM8A, WASHC2C, RECQL5, PRKDC, CSRNP1, ATXN1, KMT2D, ZDHHC21, MACROD1, FLNA, POP4, ABRACL, BICDL1, CCNH, DLGAP1, IRS2, HTT, ADAR, PRC1, IMPDH2, SHMT2, TRRAP, SEMA3E, PFDN4, BLOC1S4, ENO1, PYCR1, DDX39B, IGFBP5, ZNF568, DCUN1D1, CHRM3, GFI1, LRRC8D, KNDC1, NTN1, ITPR1, NEUROD2, PARD3, RNF19B, RAP1GDS1, STK24, PLXNB2, FAM13B, HPS3, KGD4, SEMA6A, GOLGA2, MESP1, SYT15, SMG1

Column: 41467_2025_59427_MOESM4_ESM.xlsx-GOBP_KOvWT-Unnamed_12
Genes (550): MCM8, SEMA6A, CACNA1C, SETMAR, SCN3B, NMNAT3, PTK6, RASIP1, FOXK1, APOD, HIF1A, RTKN2, CCNH, BMP7, PFKP, POGLUT1, RAB3A, INPP5K, TYRO3, BMPR2, CUL3, CDKN1B, HIP1, ZBTB7B, SEMA4D, PTN, USP7, MAST3, SPG11, PRPSAP2, WASL, CPLX1, SYT9, GDI2, PFDN2, PLXND1, CABIN1, SEC16A, SMG1, KDM5C, BCAS3, MAP3K13, GALNT16, OCRL, PLEKHB1, NCAPG2, NDUFB7, GDI1, PPT1, PPM1F, GPM6A, TFIP11, LRRC8A, MID1IP1, USP34, DISP3, BCL7B, LIMK2, MECP2, NPTXR, WNT7B, RIOK2, ARHGAP1, DCAF6, MTMR9, PDSS1, LDB1, CHM, USP16, MDK, BAIAP2L1, PKD2, SPARC, CCNT2, INSIG1, GALNT13, MEAF6, TRRAP, PLK1, RXRA, MAPRE2, HJURP, BCCIP, UBE3D, CASC3, ECE1, SCP2, TSKU, KCNB1, RC3H1, MCUB, DDIT4, TWIST1, PLOD1, RAB1B, LTN1, THRA, PNP, PRKDC, DCUN1D3, TRPM4, JADE3, CIDEC, CECR2, CTSV, THOC1, DDR2, BAIAP2, FUCA1, USP19, WASHC2C, NMNAT2, FURIN, HSPA1A, IFT122, ZMIZ1, MPV17, KCNJ5, PTPRJ, CELSR3, MRPS33, MESP1, SMURF1, UTRN, RPL8, GFPT2, IKBKG, ATP2A1, JRK, IER3IP1, HTRA2, SRI, ACVR1B, AMPD2, TNFRSF1A, PLXNB1, SRC, RPL5, TENM3, INTS13, CAPZB, TRIP12, SKA3, GIGYF2, PTPN2, NEDD9, ENDOV, MME, SMYD2, SIRT2, HTR2B, DUSP19, MUL1, CLU, LPAR1, NOTCH1, GBA2, TSC2, VRK1, LDLRAD4, GART, NRBP2, SMARCA5, FLT4, HNRNPD, STX3, GTF3A, HUWE1, MAGEF1, ZC3H12A, SEMA3A, TWF1, MYO5A, ZFYVE9, WNT3A, CKAP5, URI1, LAMTOR2, HEG1, FGF8, RTN4RL1, CRMP1, LRP1, TNC, LGALS3, TGFB1I1, RAP1GAP, ATP2A2, MMS19, ROCK1, HSPB1, SPINT2, DDX47, MCM4, NDUFB6, PCID2, SQSTM1, RALB, HUS1B, SYAP1, CWC27, NUP107, PMP22, IGF1R, PSEN1, RHBDD1, RBM4, MAK16, ALKBH5, NASP, WDR43, NR1D1, AHNAK, TSR3, KIF1C, BCDIN3D, UNC119, SCFD1, ZNF207, ASAH2, SMG9, ZFAND2A, CDC27, MYRF, NCKAP1L, CCNC, BAG2, TM7SF3, MAF1, SH2B3, TMEM223, RPLP0, H4C9, PIK3CD, TMCO1, SF3B6, ADCY3, ICA1L, PRDX6, RACGAP1, SSR1, ARHGAP11B, DCTN1, MCUR1, ASCC3, ECI1, ZFYVE26, COQ9, FAM89B, RBM3, IQGAP1, MFAP2, ATG14, PARK7, STXBP4, RIPOR1, ZDHHC21, LRP5, ZFYVE27, CCAR1, ELL, ARHGEF10L, DIXDC1, KCTD13, ADCY6, C2CD3, PDZD7, RAB11A, NYAP1, SYT2, HMGB1, POU4F2, PPARG, PRAG1, PTGS2, GOLGA2, GJA5, PTPRU, BRSK2, AP3B2, DDX11, RNF4, IFI16, SF3B3, SOD1, FUT1, AGAP2, CISD2, TSLIG3B, TAF9, HPS6, LARP7, MED18, MBD1, TBCD, THBS1, VPS26A, HCN3, SEMA5B, BRCA1, TINF2, PPP2R2A, UBE2L3, CITED1, POLD2, SHMT2, CLSTN2, ZFP36L1, NR1H3, DSTN, CBX3, GSK3B, PRR5L, CORO1B, SETD7, SMPD4, MAPK8IP2, DERL2, KCNA2, ABRAXAS2, STXBP3, PAK1IP1, ECT2, PARP14, CCDC93, GLI3, TNKS, PLS3, EPB41, WNT9A, CDKN1A, PYCR2, RPP40, TRIO, PTPA, CSNK1D, RARG, ANGPT1, SNX33, ZNF598, PPP2R5A, POLDIP3, ROBO1, AXIN1, TONSL, NEDD4, IFIT1, RPS7, DOCK7, PCGF3, STK11, MYCBP2, PLCB1, CYCS, PLXNA1, DAAM2, RDX, MAST1, NPTX1, XRCC5, GGA3, EP300, STXBP2, MED16, WARS2, AKIRIN1, PTCH1, APH1B, PRKAG2, IGF2, TXNDC12, HMGN4, ANAPC7, TTN, SSBP1, RRP8, CUX2, DICER1, ARAF, POLM, ANGPTL8, PIGW, FMN2, MSN, SRCAP, SDC4, HOPX, SEMA3C, TAF13, RANBP9, POLE, ADAM22, HOOK2, BTG2, FBXW8, RIMS2, CPSF1, RAB43, SIRT3, RNF8, RAB3D, LCP1, MAP1LC3B, PTPRM, KIF5A, PPP1R9B, GFI1, PCSK5, MED15, BBC3, AHR, CCP110, RUNX1, CBY1, RELN, HPS3, AKAP8L, KATNB1, USP30, POLD3, NPHP3, CAV1, KIF4A, PKNOX2, TIMM23, RPL3, SNCA, FASTKD3, RNF20, M6PR, NCBP2, DCDC2, IFT172, HDAC6, CBLB, WAS, RPL34, MCM7, SRGAP2C, PAFAH1B1, RPP30, CRADD, THOC7, RPS27L, RNF19B, IGFBP5, CARMIL2, PAX2, BACH1, LIG3, CELSR1, GABARAPL1, PITPNA, TFG, CELF5, ARID4B, TGFB1, SLC25A24, PRKCA, IRS1, EIF2AK3, LOXL3, E2F1, APIP, FBXO28, SREBF2, MBD2, SCHIP1, AP3M1, PRIMPOL, FHIT, AP1S1, TIAL1, ORC4, PSMD14, SOX3, GBF1, LGALS1, NRCAM, CCDC125, PHB2, KCNJ3, POLB, KIF16B, TXNDC15, UBE2B, AK5, DIS3L, SPICE1, KNDC1, HEYL, EPN1, DNAAF19, ARHGAP17, CRTC1, USH1G, PKD1, MGRN1, TBCC, MCTP1, IRS2, MAGOH, DOCK8, KAT5, PEX2, MTIF3, STMN4, MINK1, EDEM2, CAMSAP3, CLEC16A, NAB2, GALNT2, FRMD1, LIPE, CARMIL3, JADE2, SHC1, HERC2, BLOC1S3, ATP5PO, CYFIP1, FUZ, MICAL3, FITM2, UCHL5, AKT1, RASEF, DIMT1, UBE2L6, SPTY2D1, CRELD1, CITED2, KHDRBS3, MAZ, FOXN3, ZDHHC7, NLRC5, GCLM, DNAJC7, ING2, BICDL1, RORA, USH2A, CORO1A, WWOX, DYRK1A, ARRB1, HTT, CDIP1

Column: 41467_2025_59427_MOESM4_ESM.xlsx-GOBP_KOvWT-Unnamed_13
Genes (554): EFEMP1, NCAN, DAB2IP, SCP2, CHD8, SMYD2, DERL2, TINF2, QARS1, LARGE1, ROCK1, BLOC1S5, RPP40, EP300, MICAL2, NR1D1, FURIN, DSC2, ATG13, AMIGO1, CUX1, ZDHHC7, PHB2, SYAP1, PUM1, NXT2, SECTM1, PLXNA4, DENND10, TGFBR2, RPL7, PLXND1, DPF1, MAIP1, CHD1, CNTNAP1, CHCHD7, DYRK1A, WASL, LRP5, IGSF10, STXBP4, ARID4B, ADD2, PRKAG2, TRAK2, BTG2, LPAR5, RNF2, HDAC2, PEX2, AP2A1, ZBTB16, FLII, MCF2, DDX23, HSP90B1, NRXN2, ATP2A1, EEF2, NDUFB11, HNRNPA2B1, CDCA8, RNF26, RPL34, PRAG1, FGF9, TNKS, ZFYVE27, UBB, LEMD3, PKD1, DAPK3, SPIRE1, PPM1E, LIN7A, PRPSAP2, MAGOH, MYO5A, LAMTOR3, APOE, CCDC125, DICER1, USP20, TSC2, ACVR1B, SMG9, DCUN1D1, SULF1, DUSP19, MTIF3, STYXL1, ATP5F1C, MID2, SLC9A1, NSUN5, EDA2R, E2F2, FASTKD5, TTN, BASP1, RUNX3, ARHGAP17, GIGYF2, RPS27L, SLIT1, XPC, MTCL1, LGALS3, MRPL39, UBE3B, PSEN1, PARK7, DLG5, COQ7, RBM8A, AGAP1, FUZ, CHEK2, SESN2, UBE2L6, FGF5, SKP2, RPL7L1, HTT, AK5, HK1, TEFM, ARAP1, TBX20, SGMS1, TSG101, NSMCE2, ARHGEF10L, UXS1, TK1, PTPRK, TRAFD1, SSH3, KCNA2, SMPD4, ZDHHC21, ATP5IF1, SORBS1, INO80D, MAPK1, ATG9B, PNN, KAT5, TRIM56, NOL8, SYT15, PRDM11, RNF19B, ABHD2, CHORDC1, IPO4, CCDC88C, PARP9, SEMA3D, GAA, CELSR2, ECE1, ANGPTL8, SRC, MEF2A, CAPRIN1, GOLGA2, VPS26A, RACGAP1, OSBPL2, PPP2CA, SLC25A42, FANCL, RAB3A, COQ9, METTL18, PAFAH1B1, SMARCD3, ATXN1L, HDAC6, TRAK1, BRCA1, NPRL3, GLI3, STK11, SYNE3, XRN2, STON2, PLXNB2, PKD2, SOD1, TSR3, UBR5, GNMT, SLC4A2, SUPT6H, SMARCA5, PTPN23, NOTCH1, FASTK, FCHSD1, MAML1, MLXIPL, GINS3, KLF2, HIPK2, MED15, ICA1, DNMT1, GATA6, MYT1L, NR4A3, ZDHHC22, TTBK2, EPHB1, ALOX5, KCTD6, MYH3, NEUROD2, NR1H3, SLAIN2, UBE2I, NUMA1, TAF11, MIEF2, TAF13, DTNBP1, LYAR, NDUFA6, TWF1, ENSA, CSF1, RIOK1, CEP131, SEMA4D, DNAAF1, TMEM33, CELSR1, ITSN1, HIKESHI, DENND1A, VPS35, DLGAP3, ADCY1, SEMA3A, PPP1R11, NLGN2, IFT172, POLD2, IGSF1, ZYX, CARMIL2, TUBG2, NPC1, ABCA7, GOLGA7, GBA2, SLC4A3, DMTN, DDX47, RPP21, HEY1, NEXN, RASGRP2, SH2D3C, PAICS, PCSK6, SEMA3G, ADCY5, PRKDC, PARP14, HSPD1, HUS1B, PML, UBE2D2, DLST, PPP1CB, BACH2, GPC3, PLK1, ANKRD11, CALM1, HTR6, WDR75, ZNF287, PLA2G6, MALSU1, UBE2S, CSTF3, SNX33, ZFP36L1, CAMSAP1, EPS8, HTATSF1, NUAK1, POLL, PTPN2, KREMEN2, PAK1, TRIM37, SENP3, TGFB1, EIF2S2, LAMA1, DCUN1D2, NAGS, CLEC16A, DYNLL1, TMCC2, NR1H2, CORO7, TENM1, KCNIP3, NEDD4, MAD2L2, TNC, PTPRJ, PLCG2, NDUFA13, BEGAIN, MAGOHB, GGA3, RPL10A, MAST2, CCP110, SHISA7, RBM4, USP19, SORL1, ARHGAP39, TSKU, RTN1, OCRL, KIF18A, AK4, WAS, VPS37C, KNSTRN, TICRR, RRP8, AFF3, ZDHHC11, ALAS1, AKR1B1, CCNI, HPS6, WDR43, PITPNM1, HTRA2, FBXW11, MBD1, CHAF1A, SPHK1, POLD3, HMGB1, TCF25, NAE1, GLMN, LDLR, RASIP1, SETD9, SKA3, PPARG, NBDY, KATNB1, EPB41, IRS2, OTUD7B, HEG1, RAB11A, SRP14, CREBL2, HPS5, SEMA6A, BMP7, RECQL4, IKBKG, CIAO2A, ARID1A, NKD2, RARB, PTHLH, ARHGAP44, MTCL2, RSF1, FHIT, XRCC5, PCSK5, THBS1, CBY1, FBLN1, ARRB2, STAT3, PPP2R5A, KCNH6, SETDB1, RELN, DNAJC18, PDE2A, BCL7A, TSEN2, ADAR, SEMA5B, BAZ1B, MDM4, TNFAIP3, CDC42, INSC, POLR1G, TUBGCP6, NDUFB6, STXBP5L, NEFL, MAGEF1, RASAL1, CXCL16, UBA2, MACROH2A1, RIMS2, GALNT1, PPM1F, AP4M1, PRIMPOL, UBE2L3, AGAP2, ECI2, HSPB1, GABPB1, XRCC1, ENO1, TYSND1, VLDLR, PMPCB, ARRB1, ROBO1, PPP4R1, BAIAP2, GLI2, CWC22, ARAF, SHH, CLU, SMAD7, RAC1, CORO1B, BMPR2, HERC5, POLA1, UQCRB, HIP1R, SQSTM1, UPF3B, TRAPPC12, POT1, ARHGEF28, LMTK1, INTS13, HSPB8, CTNND1, SYNGR1, PIK3CD, CIT, LIMK1, RPTOR, POGLUT1, TFEB, RBM3, MARVELD3, SYT7, SRSF1, LRP8, HSF1, CDKN1B, CDC5L, ARHGAP35, LDLRAD4, TWIST1, FXR2, MYCBP2, USH1C, PTN, ENDOV, CHD4, DIS3L, USP34, JADE2, ECT2, ZDHHC6, CTSK, LDB1, CASC3, AMBRA1, ATN1, WASHC2C, ELK3, PLEKHA3, NTF3, TBK1, HERC4, SYNCRIP, SLC25A33, SPINT2, SMG8, MRPL19, STX18, SCIN, TXNDC15, RDX, PWWP2B, DRAXIN, SEMA3C, VRK1, CHRNA4, BMP2, HINT1, INPPL1, TRRAP, AHR, DNAAF19, CLSTN2, MCM4, SIX2, STMN3, GALNT16, SCN4B, NDUFA12, JPH1, AURKA, RORA, LGALS1, ALKBH1, FBN1, GFI1, DDX52, NLRC4, RUNX1, USP44, HMGB2, PINK1, ZFP36L2, TSHZ3, APEH, NMNAT3, DOCK7, GSK3B, ANK2, STXBP2, PDCD5, NF2, TEAD1, RNF5, MALT1, CRIM1

Column: 41467_2025_59427_MOESM4_ESM.xlsx-GOBP_KOvWT-Unnamed_14
Genes (534): GAL3ST4, MTMR4, ARL6IP5, OMA1, PHF5A, SEMA4D, MFHAS1, INTS10, UBE2L6, STX5, CHD7, ASS1, HTT, AK5, MBOAT2, TRIM2, GRHL3, VPS11, CSNK1D, TRIO, BMPR2, TERF1, NR1H3, GLI2, CHEK2, STK11, ZDHHC22, CCDC28B, PRR5L, POLE, REEP2, ZFP36L2, FLT4, CEP164, PRMT6, DNM2, MGAT3, VPS26B, CHD4, PUM1, ROGDI, AURKC, IRS2, HERC2, DUSP19, PKD1, BLOC1S1, MAST1, TIAL1, MYH9, LIG3, BASP1, RECQL5, RNF8, FHL1, PPM1F, CREBL2, SNIP1, PCBP4, RASIP1, HSF1, RNF115, KCTD13, NUF2, PCLO, SIPA1L3, ADD2, RASSF2, ZFP36L1, MMP2, COA8, TWF1, HDAC11, DTX1, UNC119, ELK1, STON2, ITPR1, YAE1, ARV1, PEBP1, ROBO1, LIMA1, VANGL1, SPINT2, UBE2J1, SELENOS, SMPD1, MED16, MED8, SNX33, AGAP2, INAVA, RNF4, CWC22, SNX3, SLC4A4, SYBU, HIPK2, CCP110, CKAP5, UBE2L3, FMN2, CTNND1, POLG, GAS2L1, CAPZA1, ECI2, SVIP, GALNT16, FLOT1, FGF8, NDUFB6, ATG9A, RELA, ORC4, BEGAIN, CELF2, BRCA1, RAB11FIP1, NUDT5, DAB2IP, MAD2L2, GBA2, TCHP, E2F1, MAK16, LIN7A, NRXN2, GALNT18, RAB43, GFI1, ADAR, AP4M1, SYT6, ARID1B, WASL, DNAJC18, RYR3, CELSR2, NOL8, FASTKD5, HSPD1, AHR, PPP1CC, USH1C, LIMK1, C3, NUB1, TSPO, STYXL1, RASGRP2, SLC25A23, CLSTN3, GLIS2, DAPK3, SEMA3D, CACNA1C, WIPI1, SSU72, LCP1, HERC4, KLHL42, PLXNA3, SIRT2, DPF2, HSP90B1, CAMSAP3, NPHP3, NEDD4L, DOCK8, CELSR3, COL5A1, NKX2-5, PCSK5, LMTK2, GLI3, OGDHL, PPARA, TRAK1, RBM4, MCM2, NAP1L3, XRCC5, HINT1, NSG1, CITED1, RPTOR, TRPM4, ATP5F1C, SEC62, SLC25A4, GOLGA2, AP3M1, DUOXA2, HNRNPLL, CREB1, GSC, FGF9, ITGA3, KCND3, COX15, AKT2, USP19, KIF1A, SLIT1, SYT9, MRPL16, BBS10, HSPB1, TGFB1I1, AP3S2, SSH1, BSN, ZDHHC24, SEMA3G, BMP5, NDUFB11, PAX6, TRAK2, PRKCZ, MYH10, PAK1IP1, MIF4GD, SEMA3C, FUNDC1, ATP5F1E, MCM4, BMI1, BTG2, PRKDC, RGS2, HIF1A, EIF2AK3, SPAG5, CACNA1G, KAT5, SMG5, ROBO3, COQ6, MUL1, MRPS10, PDE2A, TFG, GIGYF2, IGHMBP2, PHB2, TSKU, KIF23, HMGB2, GLMN, SORBS1, CCDC93, TTI2, PARP9, PAK1, PLXNB1, NEK2, KLHDC8B, RPL10A, NEURL1, DLG5, SHC1, LAMTOR5, GPRC5B, SYNCRIP, MAPK8IP2, AXIN1, PPARG, PREX1, GHITM, TAF9, GET1, POLDIP3, ZXDA, TINF2, GTF2E2, RTN4, CENPI, SOX3, PARK7, TBK1, MRRF, RAC1, PTPRM, RRP8, RPP21, PRKCA, RPS6KA4, INPP5K, LIG4, RPS19, PLPP1, CDC42, SEC11A, RTRAF, SMCHD1, MYO10, AMIGO1, TYMS, SEMA3E, MICAL2, CRTC1, NOP53, NKD2, NTF3, RPS15A, PTK2B, ABCA7, LDB3, UBE3B, DENND3, MAP1LC3B, GMNN, FGF20, CUL3, PLAA, INPPL1, SIX2, MACROH2A1, SHMT2, RIOK2, SKA1, ZDHHC17, PRKAG2, LRP4, PLXND1, CHMP1B, HMGA1, DTNBP1, ETFDH, FAM174B, WDR43, BDNF, STMN4, SUPT6H, LPAR1, DPY30, ZNF609, MSN, DUSP15, SOD1, IER3IP1, NDE1, SLC8B1, SPTBN1, SLC4A7, DCUN1D1, ACVR2A, NPTX2, SMG9, PEX1, CDK14, NXT2, WNT8A, ROCK1, SMAD7, AMBRA1, BABAM1, CAMSAP1, WBP4, IRS4, VASH1, SETMAR, PKD2, ECT2, ARHGAP1, SRC, GJA5, OSBP, CAPRIN1, MYO18A, CELSR1, ATG9B, LONP1, RELN, LDLRAD4, SLC2A1, ARRB2, MYLK3, JADE3, ZC3H12A, NDUFB4, HEY1, UBE2E3, ARHGAP12, DYNLL1, SUMO1, CPLX2, LARP1, MDK, RNF40, ZDHHC1, HES6, NMNAT2, FUZ, PTCH1, FRZB, RPLP0, ARHGAP35, RFLNA, KLHL22, TFIP11, FRMD1, ATP5IF1, BLOC1S4, HOXB9, RPL8, PHACTR1, VPS37D, SPRY4, NDUFA12, BAZ2A, KARS1, MED18, CRIPT, LAMB2, SCFD1, EPN2, SLX4, LMNA, TOPBP1, HIPK1, GLS2, PLXNA2, FANCA, RPL34, PURA, HCN2, RPAP2, CCNH, HPS5, HDAC6, CCDC91, POU4F2, CLU, DICER1, HUS1B, GATA2, CDKN1B, CHD8, ZNF287, GTPBP1, CHD3, EP300, CPE, NTN1, IGF1R, SLC6A4, WASHC2C, AUTS2, NSMCE2, CCAR1, DNER, SRSF1, FOXM1, PTGS2, RHOC, FADD, RNF19B, PTPRH, DNAAF1, FTH1, TNFAIP3, MAP4, SRCAP, SAMD14, OPHN1, ATP2A1, RPL6, SEMA3A, ZDHHC8, SEPTIN5, CPSF3, SEPTIN9, CTBP1, PFDN6, ARHGAP44, SPRED2, FLOT2, B3GAT3, KIF13B, ZFYVE27, APOE, DLGAP4, SART3, DOCK7, CBL, DCUN1D2, CREB3L2, SPART, DRAXIN, DTX4, BMP7, SALL1, RPL7, TWIST1, SNX2, PTPN2, HMGB1, FOXO1, CAPRIN2, TEAD2, CALM2, UQCRB, TPPP, STMN3, AP2B1, PFDN4, WDR75, PTN, FGF5, DPF1, EDA2R, POT1, SPG11, RAPGEF1, TRIM46, FBXO9, KIF2C, ARID4B, NR1H2, RPF2, GFPT1, ANKRD1, COQ7, RPP14, VHL, TPPP3, ADCY5, LRP2, AGAP4, NPC2, SH2B3
